Paper: PMC4438340
Source: Rummagene, which extracts columns of genes from supplementary tables. Genes are given as human symbols even where the study used another organism, and not in the table's order.

Column: 13071_2015_Article_893.pdf-2-Codon_1
Genes (16): GLYAT, GAA, GCA, AGT, AGA, GGCT, GLS, GGT1, GUCY2C, DOCK11, ATM, SERPINA1, MPG, ITGA2B, QPCT, GCG
